Paper: PMC9313499 (part 3 of 3)
Source: Rummagene, which extracts columns of genes from supplementary tables. Genes are given as human symbols even where the study used another organism, and not in the table's order.

Column: ADVS-9-2105909-s002.xlsx-Table_S8_All_DEGs-Unnamed_5
Caption: much higher collagen type II (COL2) and aggrecan (ACAN) expression (Figure 2e; and Table **S2**)  Supplemental Table 1  Click here for additional data file
Genes (602): TGIF1, PDCD1LG2, ARIH2, SINHCAF, SHMT2, RSPO3, ZMYM1, LIN37, STC2, EXD3, RAB40A, TAB3, CCN4, VPS51, SAP30, AKAP12, ARL8B, NAP1L3, PXDC1, TNIP2, CAPN7, SRRM1, CA2, EFHD2, OR1N1, OR3A1, GLIPR1L2, ERCC6L, SLC25A34, ZNF233, CNR1, TGM2, KIAA1143, ANKRD28, HNRNPD, RAB40B, ZFP36, TIMP1, QSOX1, MMP13, TRIOBP, HMX1, GRIFIN, RNF169, VANGL1, SCARA3, REC114, PRELP, USF2, S1PR2, MICAL2, WFDC13, DNALI1, MAGEC3, CSPG4, SMTN, STARD3NL, C1orf167, MMP24, MAFF, METTL3, SLC6A6, TOMM6, TGM5, MIS12, MKX, PPP2R2A, SRSF12, WDR73, STC1, E4F1, MRPL16, SPEM1, CPZ, SH2D5, SFRP1, TRIM63, COASY, OTX1, DCAF12L1, KRT36, ZFAND6, MAB21L2, MRGPRG, CLDN23, RNASEH2C, PNPLA2, COXFA4L2, CATIP, DYNLT3, PPDPF, OR1J1, PTCHD1, PUS10, AKR1C1, STRADB, PPM1E, TWIST1, TRAF1, P2RX2, GPR88, USP45, ACAP2, SRY, SERPINF1, SULT1E1, OR1G1, SEPHS2, FCAR, PRLHR, PPP1R12A, TMTC2, JKAMP, C3orf62, SMIM23, OR4A47, FJX1, PLD3, NAGS, COL5A1, SLC30A4, HTRA2, F3, TIGD3, RTL1, SLC7A3, C1QTNF1, CSH1, WBP1L, ICAM5, ZNF546, ENO1, UTP20, RPL21, PFKP, SYNPO, CYREN, SPAG4, GIPC1, SULT1C2, FAM13C, TRMT1, OR5M11, PEAK3, HIF1A, LGI4, PRDM14, C11orf86, JUN, TAF9B, FRMD5, LOXL2, GPR149, SLC25A43, LCE2C, ARL6IP4, TAFA2, CEP290, UNK, PLOD2, SLC22A10, SCGB3A2, PTMA, AJM1, HDLBP, WDR93, IARS2, SLC7A10, SLC2A2, ADPRS, USP13, PLIN2, APLN, SPDYE5, SLF1, PPIL4, FCRL6, PLEKHG1, MME, PXT1, SERPINB9, PCDHB10, CLDN14, LRRC3C, ADAM21, MIDN, IFITM10, CA12, TAF7L, ADAP2, ARK2N, PRB4, SLC2A5, DIO1, SAT1, FIBP, NCOA7, HRH3, MAK, COL6A3, UBE2NL, DPT, GLE1, ZRANB3, TARBP2, STK35, BTN2A1, CCDC154, AKTIP, ADCY8, MMP3, SLC24A3, WDR88, UCK1, SLC38A5, MGST1, CTDSPL2, ELOA, INSL5, BROX, EDEM1, TPI1, COQ8A, SPRR3, EFCAB7, MXD1, PLAAT3, FEZF1, KIF26B, INA, QRICH1, GNRHR, CCDC34, OCA2, CD47, YTHDC2, ABHD17A, COL6A2, TSEN34, EMILIN3, SDHAF1, LDHA, ELAVL1, PCDHB9, LRRC14B, ERG28, UBE3D, FAM13A, GPR17, PPFIA4, LSAMP, CBFA2T2, SOX21, ZNF395, UBN1, GABRE, WDR5, ZNF671, YDJC, NFKBIA, PRNP, POMZP3, MEIS2, FSIP1, CAPN9, DPAGT1, DARS1, RRP36, RPL19, DEPP1, FRYL, ATF7IP2, RNF113A, SOX17, LRRN3, SPPL3, HELLS, VASN, NIPA2, THOC6, AKAP5, PTGIS, PKD2, RBAK, AP1AR, HSP90B1, RPL36A, TIMM17A, OR2W3, TCP11, TRIM39, PI4K2A, OSCAR, ZNF853, FOXA3, GTF2E2, CPNE9, THAP4, WIPI1, ICA1, CLOCK, TNC, OR11H4, RGS18, FAAP100, TPTEP2-CSNK1E, AEBP1, LRRN2, ECHDC2, ETS1, SLC51B, KLHL11, BRCC3, P4HA1, ARL4C, WDR5B, SNAPC5, SPATA31E1, CA9, ARHGAP27, VPS9D1, CEMIP, BOD1L1, BNIP3L, FUT8, HPDL, PAQR4, HEXIM1, SAMHD1, NDRG1, LRRFIP1, ZNF764, ARL2, SLC30A2, TRIM46, MCAM, B4GAT1, ABCA5, PPP2R5A, ABHD16A, INSIG2, ERRFI1, TRIM47, CD46, RNF125, TMEM80, HILPDA, TUBA4B, IGFBP1, TRIM59, HIKESHI, HAPLN1, CEP68, BHLHE40, FOXI1, COG2, TSSK3, ID1, RPS10, TRAPPC2, ANGPTL4, SLC16A14, TIGIT, ACOT2, KDM5B, JAKMIP3, BCR, SLC35B2, PLIN3, PCGF3, UBC, DIPK2A, WNT7A, COL5A2, FGF16, LEMD3, POU3F2, UFSP2, KCNRG, C2orf68, MIF, PPP3CC, AMT, ZNF154, RNF39, PCDHA8, RNF141, MTERF4, FTHL17, SKA2, ARID4A, FAM170B, SLFN12L, FGR, BAIAP2L1, VEGFA, RBM46, TAF10, IGF1R, GPR174, COX4I1, PLEKHA4, CD8B, CHPT1, RPS8, PPP1R15A, SCRG1, CEACAM21, HSPB7, AMMECR1, FAM209A, FAM78B, CDK18, CCDC30, CPN2, NAIF1, KLHL12, IGFBP5, SLC16A11, BIRC3, HPRT1, FAM219A, COL11A1, TAGLN2, DAAM2, ZBTB8A, SMTNL2, OR6C65, ENHO, DPPA4, FYB1, C3orf52, CASZ1, LHX2, ERO1A, GAPDH, FUT9, CHST9, ZNF544, TFDP1, JMJD4, TAF11, SERPINE1, ZFP36L2, CEP15, UBE3A, FCRLB, HDAC9, IER3, RAD18, PGF, ZIC5, KLHL42, BRINP2, RBM4, RASD1, ZNF581, GRIP2, PTK7, VARS1, TUT4, INTS4, B3GAT1, TNS1, PTPRN, C14orf132, SPIN2B, RAB13, RPL13, CADM1, C6orf120, BANK1, APLF, ISG15, CCNT2, TTPAL, RERE, HSPA5, CDH8, AIMP1, FRMD4A, DCUN1D5, IL13RA2, LIN7B, APCDD1L, TNFSF14, ANGPTL8, RNF212B, TYSND1, ZNF555, WNT5A, CHN1, KRTAP13-1, SDC2, OR52H1, R3HCC1, SULT1C3, OR1A1, NIPAL1, ADM, SNX33, PRDX5, RPS19, GNPAT, PDCL3, OR6B1, GPR137C, SERTAD2, KDM5A, GBE1, MST1, GPHRB, UBE2Q2, CATSPERZ, MIGA2, PTPN1, CAV1, TNFAIP3, SLC7A1, NEXMIF, OOEP, GYS1, TMUB1, SLC1A1, ACSS1, ALDOA, OR14J1, FSIP2, HBG2, CPE, MMP1, OR1Q1, NUTM2A, PCSK1, NDUFA6, ANKAR, COX20, COL6A1, LDLRAD2, PPP1R27, SLC9A3, EIF4EBP1, CLK3, POSTN, CLU, AKNA, PSIP1, CTDNEP1, SIRAL2, ENPEP, ICAM1, EVPL, KLF16, THAP10, INPP5E, NUB1, DPYSL2, MYOF, TYMS, HSPG2, RACK1, VKORC1L1, EFHB, DLEC1, ZFTA, EVA1B, ISM2, ABCF2, UGT2B7, CCDC85B, NANOS3, EVI2A, ENTPD3, C15orf61, ANGPTL1, MAFB, ETNK1, CDX2, APOD, TRPC1, C10orf62, UNCX, RNF186, DDIT4, FREM2, LOX, MAP3K14, TCAF2, KPNA1, SPIDR, RIOX2, TPR, SLC16A8, PLOD1, MAGEA3, SLC38A4, MGST2, ZNF215, ITGA6, ADGRF1, MNMIP1, CEBPD

Column: ADVS-9-2105909-s002.xlsx-Table_S8_All_DEGs-Unnamed_10
Caption: much higher collagen type II (COL2) and aggrecan (ACAN) expression (Figure 2e; and Table **S2**)  Supplemental Table 1  Click here for additional data file
Genes (683): KRT40, CUTA, ORC2, SPMIP7, BTN1A1, GPR52, UBAC1, IBA57, YBX3, NPBWR2, LTBP3, TMCC1, PTPN5, UBE2N, ADAM21, PDCL3, ACTL7A, CLTB, MRPL57, ACTG1, CLDN19, PEX11A, PLEKHF1, L3MBTL1, PYDC1, PCDHB15, C14orf180, SHISA3, ENPP4, SLC30A9, GNG5, FGF5, GEMIN7, BMPR2, ARHGAP28, BLOC1S2, PER3, CRIPTO3, PANX3, DMGDH, ZFPM1, VKORC1L1, ZNF644, KCNJ6, DNAJB5, CSTF1, MESD, ALAD, YTHDC2, GAGE1, NEUROD6, MVB12B, RAB32, ACTB, GPR3, PDS5A, FAM161B, CPSF4L, CFAP58, ABRACL, THRAP3, MRPL4, CCDC159, MFAP2, IPMK, GPD1L, TLR3, HPGDS, ATL2, EBF1, SNED1, ZNF426, VMP1, FOXG1, PDE6G, NLRP10, SMTNL2, UBQLN4, ANKRD46, TPH1, ECI2, ANP32D, POLR3H, PPP1CC, FCHSD1, SOD3, MT4, SLC35F3, HNRNPLL, MRPS11, ARFIP1, C4orf17, OR52E6, ZBTB37, MNMIP1, POTEA, MRPL16, SPATA45, NARS2, H2AC8, SLC26A3, SHISAL2A, FTL, DDAH1, TSPYL6, SMARCD1, CISD3, ZFP92, HECTD3, JAM2, MAGEB1, ZSCAN10, GPR21, CD3G, RHBDD2, NOM1, NME9, GPAT3, INTS9, CFAP44, WFDC12, ZNF398, RALBP1, MEAF6, APOBEC3G, ERO1B, UCHL5, ZNF221, ESRP2, IFI30, PTMA, ZNF493, AMER3, UBC, ENTHD1, MAGEB5, CLVS1, COL3A1, NEK1, PPP3CB, PRSS53, OTUD5, ICE1, WNT4, SULT1A1, ENSA, JMJD8, RHBDD3, CD1C, USP20, FAIM, ASXL2, SERPINE1, TNFRSF11A, DUS3L, BATF3, ATXN1L, HNMT, F2RL1, UBE2C, SFTA2, CHAC2, UPK3A, TEKTL1, CLDN20, SLC39A10, NCKAP5L, KRTAP13-1, AWAT2, HEXIM1, GGPS1, MTMR1, NR1D1, NAB2, MAFB, ADAM29, PTCHD3, ATG7, OR3A3, TAAR5, MICU1, RAD51D, SERPINA6, WDR76, CD7, TAS2R10, CD99L2, LDHA, DGKA, SLC25A32, ICAM1, CHRNA7, PAOX, KDELR1, TCEAL6, HPCAL4, TEFM, AHCTF1, SPATA2, NAA40, EXOC3L1, RAB24, CORO7, PIGH, SNX31, GAS1, POLR3B, RFESD, HES5, UQCC3, KANK2, FDX1, STAU2, HMGN2, HINFP, NPIPB5, TRO, ATP1B3, STING1, MAB21L2, HNRNPF, CALCB, GRM1, SPDYE6, GNLY, CTNNA2, DDT, PXYLP1, WDR64, FARP1, PNLIPRP1, TVP23A, KRCC1, TMEM220, MAPK8, CYP4B1, RAB15, CXCL3, MAGEC3, CEP170, AKAP19, SLC45A2, TMEM143, MOK, PIGL, MYH7B, RRP36, PCBP4, SLC67A1, DDTL, NDUFB10, WDR35, POU6F1, ZSWIM2, EPM2AIP1, GPR20, PCDHGC3, C2orf69, ARTN, GNB4, SLC15A2, C3orf70, CD79B, SNX11, RSRC1, ALKBH2, FAM133A, THOP1, GSTM3, ZMYM1, CDCA3, KCNG2, EPM2A, RBM11, CCDC14, NBPF15, GFRA3, PTDSS2, INTS3, PTCHD4, TUBB, ZNF641, NCBP2, PMPCA, RGS10, OR2C3, MGAT4B, ATP2B2, RAB6A, DQX1, SSTR1, IMP3, ACTL8, B2M, RASGEF1B, JRKL, FAM217B, WNT6, RHBDF1, RIMBP3, SNAPC2, FGF14, KRTAP1-3, APPBP2, TAT, PPDPF, AKR1B15, VAV3, KAT5, SYTL2, PCDHA9, FTCD, KDM6B, SPRR2D, CFAP73, HSD17B12, STK39, PARP10, AP1S3, CKAP4, SMIM10, EPHA4, OPA1, PCSK7, SPRTN, GSTP1, TTC14, AFMID, EXOC4, TEX22, GPR153, CHADL, RAB10, DTYMK, PPP1R21, ANKRD1, TAS2R41, NMB, SDR39U1, SH2B1, KCNA4, RPF1, PRMT2IP, SMARCA5, ADK, RAB9B, LEFTY1, R3HCC1, ADH4, SPAG7, H2AZ2, DGKQ, TNFRSF12A, PHAF1, TUBB6, DMC1, CCDC25, MS4A18, CCDC107, XRCC3, KCTD12, PTPRJ, FXYD4, AKAP11, OR2V1, MXRA5, CCDC163, SCARB2, MYLK2, GLI4, CLINT1, ARL15, FAM209A, EIF2B5, SSTR3, INTS8, EFNA2, KRT13, P3H4, DPY19L1, MGA, ZNF436, NLRP11, EFNB3, HES3, NCBP1, PHKA1, POTEB3, KLHL12, PCDHB4, SRPRB, MAPK8IP3, VAC14, TNFSF10, PDGFRB, GOLGA8R, BSX, MAGEB4, PLD3, NT5DC2, CBX8, TMED4, ZBED1, TRIM13, NUP133, USP15, NONO, RPL26, RGS7, RASL11A, PEX12, PSAT1, OR2B6, CYP3A43, C8orf48, E4F1, EFNA1, UTP6, DUSP15, VWA3B, TBC1D22B, METTL2B, MED14, SLC43A1, KLHL29, DERL2, HAS1, FBXO45, TOGARAM1, APOA1, SEC61A1, OR1L3, ZNF789, DYNLRB1, ADRA2C, DUSP2, GSDME, OR2Y1, MYH3, LONRF3, OR13C9, TRIM48, GABRR3, TRIM32, HPSE, HIGD2A, GPR87, PCDHGB2, CNBP, C1QTNF3, LMOD3, SHLD1, OR56A1, NPIPA5, PRR11, PSMB7, PDIA2, HESX1, CFC1, ZNF783, ACVR1C, HMX3, FGGY, CDX1, DRAP1, CORO1C, SPATA46, C10orf95, GP9, CD248, PRR21, ACSM3, STK17A, KRR1, CALHM3, LCE2C, WFDC10B, FAM78B, OR2J3, CLEC6A, EREG, PRRT4, VAMP2, PRRT3, USP45, NECAB1, ZNF260, TNFRSF21, PCDHGA6, PDXDC1, SENP3, EIF6, PGAM1, GLRX2, NRL, IMP4, DHFR, TPD52L1, CACYBP, SNRPB, LTC4S, TTC9, LDHAL6B, CDK8, TAS2R30, CCKBR, IGLL1, ANP32B, TMEM209, SLC25A22, LYZL6, CAMP, RBM24, TTC9C, PBRM1, NTNG2, GLYATL2, OR5AC2, RAB11B, FZD1, DNAAF4, CKS2, OR8G5, RCC1L, KRTAP4-7, ISYNA1, UNC5A, CHCHD7, ME2, KRTAP4-2, RHPN2, MRPL50, MED11, BTG2, CALML3, SYCP3, ACTMAP, PABPC1L2B, TMEM248, MRPL43, KLF6, TBX18, LRRTM1, WDCP, TFAP2E, CD14, FGA, ATP6V1A, PDE5A, EPS8L3, TMEM158, CDC23, BZW1, PDE4B, CELF5, RFTN2, HEATR9, HSD17B1, RBMXL3, GPR119, FOXE3, PYGO1, PEX5L, UGT1A4, RNF141, ARHGEF19, ARL16, SLC25A4, LEMD2, DHX8, SPACA3, LRRTM4, RESF1, GADD45B, COL6A3, HMG20B, STARD7, GAS2L1, PCDHA13, SLC47A2, ABHD16B, ZNF329, DPF1, PLN, SAP30L, CYGB, FZD9, IL18, CEACAM7, OR5P3, LRRC26, ATOH7, KRT6B, BRMS1, FKTN, CFAP263, ANGPTL6, QRFPR, ERCC5, NR4A1, BRICD5, C18orf54, BAX, CFAP61, GDPD3, DPP4, COG2, PDCD2, CALHM6, ZNF253, PWWP2A, ARHGAP30, CALML6, MTIF3, SPANXB1, KLHL22, HOXD12, DSE, OR2A14, OR2T34, PAX7, DPM2, ZNF575, TBX1, TTYH1, UCP3, KRTAP10-6, POU3F4, SLC5A2, CTSA, GFI1, CLEC4G, LIM2, FAM162B, TNFRSF13B, ADARB2, YWHAG, KLK8, FAM174C, PLAC8L1, MASTL, MUL1, LCP1, EXOSC2, HCFC1R1, TBC1D2, PRR14L, TMEM64, NIFK, ADGRL4, PCBP1, C1orf52, FAM149B1, TAF6, SMIM45, SLC29A2, H3C2, OR1J4, CRB2, NANP, ZCCHC9, HMGA2, CCDC152, ZNF408, LGALS1, PFN3, MSH6, EFCAB12, TLK2, LRRC37B, STOX1, ZFP1, PIKFYVE, MYBPH, BHLHE22, KRTAP5-1, HIC2, IL3RA, PNMA3, ZNF514, PLEKHA4, DSG4, HSPB6

Column: ADVS-9-2105909-s002.xlsx-Table_S8_All_DEGs-Unnamed_15
Caption: much higher collagen type II (COL2) and aggrecan (ACAN) expression (Figure 2e; and Table **S2**)  Supplemental Table 1  Click here for additional data file
Genes (547): ZNF585A, NDUFC2, NLRP14, ENPP4, SMPD1, HSPA4L, TMEM138, KRTAP10-2, CPD, CDC25B, WDR26, CP, S100A11, KRTAP4-5, DMRTA2, GALK1, IER5L, TLCD2, TNFAIP1, KCNMB2, BOD1, PBXIP1, SFTPD, SHISA2, AP3S2, SFRP4, CD276, ATG101, OR4D11, RBP7, PCDHGA3, SFMBT1, RCBTB2, S100A14, FUT6, IGFBP5, MAPK1IP1L, DLD, NEURL1, GPS2, CYP2B6, DENND1C, TBPL1, GPT, REG1A, PIK3R5, GBGT1, TMOD1, THBS4, C6orf58, CLDN4, ANAPC11, CTSD, PPP1R35, CBX2, OR10G9, RCN3, FAM81A, DGCR2, IPPK, GPNMB, PRRT3, VPS4B, TUBG1, ABHD14A, CCNC, OR52L1, VPS18, IL22, ASB11, TSNAXIP1, ENSA, PMP2, SLC10A7, ANKRD49, DMAC2L, H2AC16, PLA2G10, PFN4, RAB8B, MFSD11, RAMP2, MTMR9, AVPI1, DENND11, SLC22A12, P2RY4, EVI5, UCN3, MAB21L1, SACK1E, HECTD2, ZNF232, CNOT6, PSMB7, CPA3, THAP11, SEC24D, ADRB1, UBQLN4, BMP6, BAIAP2L1, KLF8, SELENOS, LDOC1, CD248, SOX3, ORMDL1, TRIM13, ACTRT1, LGALS3BP, MTMR7, C7orf57, GATC, RPS23, AKAP19, PTTG1, LMLN, ELAC1, SPARCL1, ZIC4, TUSC1, KAZALD1, GRM4, GCM1, FLII, ACTR2, SNRPE, ARG2, ID3, PRKAR1A, PNMA1, KRTAP12-3, MYH10, USP45, SUMO2, ISOC1, PCDHB14, KIF4A, VTN, CSNK1G3, GLIPR1L1, LRRC75A, DSN1, CALR, CNTN6, SEZ6L2, CREB3L3, C19orf81, RBM20, PRDX3, MDK, AP3M1, MAGEB2, AP1M1, TIMP3, PSMD7, ADAM17, ZNF547, TRIM51, CLEC4G, SPRING1, NXNL1, C1QTNF8, EXOC6, HMMR, WBP4, MAB21L3, OGFOD2, NPNT, MMRN1, TAF4B, SORT1, LGALS3, ZNF354B, TAS2R39, KANSL1L, MS4A18, PLCL2, MSRB1, NUDT2, DNASE1L1, POLR3H, SPANXD, PARP3, ZFHX3, OR4K5, CYTL1, NADK2, CDCA7, ACKR5, FDPS, KIF15, SEC22B, KCNJ6, SLC45A2, LCE2B, NXPE4, RMC1, IRF7, GPR82, SLC4A10, H2AC14, UNKL, NOL12, BEND4, ACOT8, SBNO1, RAP1GDS1, SRD5A2, CNTD1, TIFA, IZUMO2, ZNF776, VSIR, ZNF337, ZNF320, CD81, VLDLR, ZNF800, SFRP2, GIP, CANX, TNP1, NKAPD1, CLVS1, FAM186B, HMOX1, S1PR3, WNT9B, OIT3, JMJD8, TRIP6, SOX12, SPHK1, ARMH1, ZC3H12D, COL26A1, DHX32, SIAH2, PLA2G2E, PLXNB2, DOP1A, PDCL3, CPM, CDKN1A, CTSK, ETV5, EPS8, NUDT12, H2AC12, RTL8B, KYAT1, REEP5, NRN1, GLIS3, HRNR, CDH18, RNASEH2C, ZCCHC9, SAMD10, RNF32, COPA, MMP24, OLFML2B, FGFRL1, S1PR1, CSPG4, ARL17A, CLN5, DMC1, OR3A2, GZMK, GPR155, CLDN9, LRRC42, PPP1R16A, STK38L, IFNA1, ZNF503, ZNF562, SDF4, CCT7, TMEM64, WDR83OS, NEUROG3, DDX49, ATXN3L, ECEL1, IL34, ASB5, BLOC1S6, VPS35, FABP5, MDH1B, PCBP1, PLCXD3, GPR183, OPN5, TYMP, STPG3, CTNS, WDR24, FZD4, DLX2, SLC5A10, TRMT61B, P3H4, OR4C13, OR10G4, CCDC169, TXLNA, NPHS2, FGL1, KIF3B, ARRDC1, WDR81, PRMT7, RAB43, FOXO6, SOX4, TRAF6, KLHL31, IL3RA, DUS1L, IKZF3, DCAF1, PSMG4, SPRN, OIP5, ZNF319, DCAF13, CLTA, PRKAA2, TGM1, RBM5, PLEC, KRTAP1-1, C5orf47, PLOD1, AIP, LCT, EDNRA, BCCIP, RSPH3, TPD52L3, POLR1F, DLG4, URB2, PLAAT5, CKAP4, BRAP, FGF17, VSIG8, MRAP, GPSM2, PRMT1, SLITRK1, MTERF4, LCE1D, NANP, C2CD4D, GJD2, LDHAL6B, ING2, FOSL2, NPIPA5, PHF10, CMTM6, LRRC24, SPPL2C, GATA6, HYI, IVNS1ABP, CDK13, RASA4B, NT5DC2, UCK1, GLI1, CBLN1, ENOSF1, FTL, APOE, DST, ADH1A, LAMP2, RNF144A, FOXD1, KRT38, SLC7A8, NCOA5, OR13C8, MTREX, LRRC27, P4HA3, ATP1B1, EEF1E1, SEC61G, BRICD5, TPPP, WDR1, NLRP6, GGCX, MRNIP, DLX5, INF2, UCHL5, RUMY1, TPMT, CFAP95, SLC22A23, ERO1B, ENTPD5, ZNF483, HOXD8, TUBB2B, LARP1B, RBBP4, CCT3, TMEM198, PSMA3, ZBED4, NTN3, LDHD, GFRAL, ALOX12, OR2A12, PPP2R3C, ATP6V1C2, UBE2W, ENTPD3, RHOQ, PPM1K, APP, FAM228B, SLC16A5, LHFPL7, NANOS1, OGG1, ZNF219, GGA1, CHSY3, RPL10, CLDN23, TLE6, H1-4, SPRY2, BRK1, MEA1, DTHD1, MPHOSPH8, PLET1, OXR1, DND1, TUBB6, POM121C, BEND2, GNA12, CMTM1, NQO1, RAB23, NSUN5, ARL3, ISG15, MRPL32, ZSCAN9, PRDM15, SLC18A2, UBB, XRCC6, PTPMT1, LEAP2, NRXN1, SLIRP, KCNK6, CCNB2, HSF1, DALRD3, OR4K1, ABHD16B, OR2A25, KLHL2, SMIM13, GDF9, BAG3, INPP5A, CENPI, SGCZ, C12orf42, ZNF814, ZNF595, ERCC3, NAB2, COCH, BPNT2, ZNF664, NEIL1, STK11, EPHB3, PAF1, PRDX2, MSN, PSAP, CFAP276, PLTP, EPHA5, SSTR2, ILK, PCDHGC3, MRPS18B, SEPHS1, ZBTB16, RPEL1, PRPS1L1, EDIL3, FTMT, MAPK11, CABYR, S100A8, C8orf58, ENG, TMEM68, PAICS, CCDC172, CSKMT, SLCO6A1, STAT3, LENG8, AMT, CNNM3, IQCK, EAPP, MRPS27, CLEC1B, RMND5B, TMEM53, INPP5B, RASA1, MIB1, ZBTB11, SNX24, OR6N2, GNAL, MOCS1, MMS22L, GPC1, EDNRB

Column: ADVS-9-2105909-s002.xlsx-Table_S11-Table_S10_Primer_sequences_used_for_RT-qPCR
Caption: much higher collagen type II (COL2) and aggrecan (ACAN) expression (Figure 2e; and Table **S2**)  Supplemental Table 1  Click here for additional data file
Genes (21): PRG4, MMP2, LEP, BGLAP, RUNX2, MMP12, ACAN, ADAMTS5, FN1, VCAN, SOX9, VIM, ADAMTS4, MMP9, TNC, CDH11, MMP3, SPP1, MMP13, PPARG, IL6
